Paper: PMC6700841
Gene lists read by software from the paper's tables and supplementary files (Rummagene). Names were converted to human gene symbols, whatever the organism studied; row order is not kept.

Column: 13046_2019_1364_MOESM2_ESM.docx-0-Primers
Caption: and synthesized by Sangon Biotech (Shanghai) Co., Ltd., and are listed in Additional file **2**  Table S2. Sequences of the qRT-PCR primers. (DOCX 17 kb)
Genes (8): SNAI2, TUG1, ZEB1, ZEB2, PRDX1, SNAI1, BIRC5, GAPDH
